Paper: PMC11655145
Gene lists read by software from the paper's tables and supplementary files (Rummagene). Names were converted to human gene symbols, whatever the organism studied; row order is not kept.

Column: SCIENTIFICA2024-6842159.nxml-Table_3-Unnamed_7; SCIENTIFICA2024-6842159.nxml-Table_3-Unnamed_8
Genes (5): BAG6, GPANK1, C6orf47, PRB3, CLIC1
